Paper: PMC2778339
Gene lists read by software from the paper's tables and supplementary files (Rummagene). Names were converted to human gene symbols, whatever the organism studied; row order is not kept.

Column: btp559.nxml--Gene_name
Caption: any of the comparisons in a dataset, it was deemed significant in the dataset. **Table 2**  A list of significant genes in the meta-analysisRETSAT(FLJ20296)KPNB1SDHBMRPL34GPX3PAMACTN3CPT1ARFX1TSTA3UQCRC1DDX3XDCTN6TRAPPC4TGFB1I4HNRPABIFRD1SNX3GSTM2TBX2TXN2NDUFA8GABARAPL1SCDTNXBLFITM3
Genes (24): ACTN3, CPT1A, DCTN6, DDX3X, GABARAPL1, GFUS, GPX3, GSTM2, HNRNPAB, IFRD1, KPNB1, MRPL34, NDUFA8, PAM, RFX1, SCD, SDHB, SNX3, TBX2, TNXB, TRAPPC4, TSC22D1, TXN2, UQCRC1
